Gene lists read by software from the paper's tables and supplementary files (Rummagene). Names were converted to human gene symbols, whatever the organism studied; row order is not kept.

Genes (22): ALPK3, AMOTL2, BSPRY, CCDC8, CLDN7, CTSF, DSP, ECHS1, FBP1, GSTP1, H6PD, MLF1, MRPS10, MRPS2, NCBP2, OBSL1, OPA1, PGD, RPE, SCIN, TKT, TMC4
Column: giaf125.nxml-Table_1-Gene

Genes (16): ALPK3, AMOTL2, BSPRY, CCDC8, CLDN7, CTSF, DSP, ECHS1, FBP1, GSTP1, MLF1, NCBP2, OBSL1, OPA1, SCIN, TMC4
Column: giaf125_giga-d-25-00102_original_submission.pdf-17-Unnamed_0; giaf125_giga-d-25-00102_revision_1.pdf-5-Unnamed_0

Genes (5): H6PD, MRPS10, MRPS2, RPE, TKT
Column: giaf125_giga-d-25-00102_original_submission.pdf-18-PGD; giaf125_giga-d-25-00102_revision_1.pdf-6-PGD

Paper: PMC12585351
